Source: Rummagene, which extracts columns of genes from supplementary tables. Genes are given as human symbols even where the study used another organism, and not in the table's order.

Genes (122): FANCI PBK IL33 MCM10 HMMR ADRB2 FEN1 DEPDC1 SMC4 IRS2 LMNB1 ESPL1 PLIN4 KIF15 CD36 NUSAP1 CDKN3 KIF18B CEP55 NEK2 POLQ NCAPG MMP1 DLGAP5 KIF4A BMP2 H2BC5 COL11A1 PTTG1 RMI2 MRAP BUB1B CCNE2 NUF2 CDCA2 BARD1 H4C8 ATAD2 PRC1 RMI1 CDK1 CENPM ZBTB16 CDCA8 CENPK KIF20A CXCL10 SPP1 COL6A6 NEIL3 CXCR4 DTL GPC3 UBE2C KIF11 RAD54L ZWINT TPX2 CDCA3 ANLN ACVR1C AURKA LEP TSLP OIP5 H3C6 MKI67 BGN RRM2 TPD52 TTK CDC20 FOXM1 CXCL11 KPNA2 EDN2 STIL FGF2 ZWILCH H2BC9 IL21R PCNA TOP2A RACGAP1 EZH2 E2F5 PKMYT1 UBE2T EBF1 TYMS CCNB1 CAV1 ERCC6L FN1 VAMP8 CIDEC KIF2C SPAG5 KIF14 MCM2 CKS2 GPR84 ASPM CENPF MELK LPL NDC80 KIF23 RAD51AP1 KNTC1 EZR UBE2S CCNA2 SHCBP1 LRP8 CIDEA EXO1 MAD2L1 PLIN1 SDC1 EDNRB ANXA1
Column: Table_2.xlsx-Table_S2-Table_S2_Characteristics_of_all_nodes_in_the_PPI_network_of_the_DEGs
Caption: majority of the nodes were upregulated DEGs in the network ( Figure 5A and **Supplementary Table S2**)  Click here for additional data file

Genes (6): CCNA2 CDK1 CCNB1 TOP2A MELK KIF11
Column: fgene-10-00695.nxml--Gene_symbol; fgene-10-00695.nxml--Gene
Caption: genes were selected for further analysis owing to the high degree of connectivity ( **Table 4**)  Hub genes with high degree of connectivityCDK1CCNA2TOP2ACCNB1KIF11MELK

Paper: PMC6688090
